Paper: PMC11436859
Source: Rummagene, which extracts columns of genes from supplementary tables. Genes are given as human symbols even where the study used another organism, and not in the table's order.

Column: 41598_2024_Article_73746.nxml-Table_1-Gene_name
Genes (28): MAPK3 ALB AKT1 JUN FOS IL6 MAPK1 STAT1 IL2 EGFR STAT3 CTNNB1 TLR4 TRAF6 IL10 VEGFA RELA PTPRC ITGAM IL4 HSP90AA1 TLR2 IL1B MMP9 FN1 TP53 TNF PIK3CA

Column: 41598_2024_73746_MOESM1_ESM.docx-0-Key_TF
Genes (27): JUN GATA3 ING4 MYC PPARG ETS1 SIRT1 ATF2 EGR1 EP300 NFKB1 RELA SOX6 E2F1 BRCA1 HDAC1 HIF1A ESR1 STAT3 TP53 STAT1 FOS PML RUNX3 AR SP1 IRF1

Column: 41598_2024_73746_MOESM1_ESM.docx-1-key_genes
Genes (7): MAPK3 MMP9 MAPK1 STAT1 AKT1 RELA IL1B
